Gene lists read by software from the paper's tables and supplementary files (Rummagene). Names were converted to human gene symbols, whatever the organism studied; row order is not kept.

Genes (20): CSF1, CSF2, CXCR1, CXCR2, IFNG, IL16, IL17A, IL17F, IL18BP, IL2, IL23A, IL24, IL26, IL32, LIF, LTA, TGFA, TNF, TNFSF13B, TNFSF14
Column: main.nxml--Stimulated_MAIT_versus_Unstimulated_CD8_45RA
Caption: IL-17F, which were highly upregulated in both mice and humans in activated MAIT cells (**Tables 1**)  Differentially Expressed Cytokine Genes: HumanGeneLIFTGFATNFTNFSF13BTNFSF14CSF1IL15IL24CXCR2CXCR1

Genes (16): CSF1, CSF2, CXCR1, IFNG, IL10, IL16, IL17A, IL17F, IL18BP, IL2, IL32, LIF, LTA, TGFA, TNF, TNFSF14
Column: main.nxml--Unnamed_6
Caption: IL-17F, which were highly upregulated in both mice and humans in activated MAIT cells (**Tables 1**)  Differentially Expressed Cytokine Genes: HumanGeneLIFTGFATNFTNFSF13BTNFSF14CSF1IL15IL24CXCR2CXCR1

Genes (10): CSF1, CXCR1, CXCR2, IL15, IL24, LIF, TGFA, TNF, TNFSF13B, TNFSF14
Column: main.nxml--Unnamed_12
Caption: IL-17F, which were highly upregulated in both mice and humans in activated MAIT cells (**Tables 1**)  Differentially Expressed Cytokine Genes: HumanGeneLIFTGFATNFTNFSF13BTNFSF14CSF1IL15IL24CXCR2CXCR1

Genes (18): CCL3, CSF1, CSF2, DISP1, FURIN, HIF1A, HMGB1, MMP25, MMP28, PDGFB, PTGES2, TGFA, TGFB1, THBS1, TNF, VEGFA, VEGFB, WNT1
Column: main.nxml--Human_Stimulated_MAIT_versus_Unstimulated_MAIT
Caption: IL-17F, which were highly upregulated in both mice and humans in activated MAIT cells (**Tables 1**)  Differentially Expressed Cytokine Genes: HumanGeneLIFTGFATNFTNFSF13BTNFSF14CSF1IL15IL24CXCR2CXCR1

Genes (19): AREG, CSF2, CXCL10, CXCL2, DISP1, FURIN, HBEGF, HIF1A, HMGB1, IL1B, JAG1, MMP25, PDGFB, PTGES2, TGFB1, TGFB3, THBS1, TNF, VEGFB
Column: main.nxml--Unnamed_5
Caption: IL-17F, which were highly upregulated in both mice and humans in activated MAIT cells (**Tables 1**)  Differentially Expressed Cytokine Genes: HumanGeneLIFTGFATNFTNFSF13BTNFSF14CSF1IL15IL24CXCR2CXCR1

Genes (23): CD4, FAS, IFNGR1, IL10RA, IL10RB, IL11RA, IL12RB1, IL12RB2, IL15RA, IL17RA, IL17RE, IL18R1, IL18RAP, IL1R1, IL1RAP, IL21R, IL2RA, IL6R, IL6ST, KIT, TNFRSF1A, TNFRSF1B, TNFRSF25
Column: mmc6.xlsx-Human-Human
Caption: TNF-related ligand [GITRL], confirmed by flow cytometry. Expression of cytokine receptors is shown in **Table S5**  Table S5. Differentially Expressed Cytokine Receptors, Related to Table 1Genes associated with formation of T cell memory which are found to be differentially expressed in this dataset. Genes shown are censored at FDR p ≤ 0.05 and ordered by log fold change. CPM, Counts per million; FDR, false discovery rate; LR, likelihood ratio

Genes (12): CSF1R, IL10RA, IL10RB, IL11RA, IL12RB2, IL1R1, IL1RAP, IL21R, IL2RA, IL4R, IL7R, TNFRSF1B
Column: mmc6.xlsx-Human-Human_1

Genes (18): CD4, CSF1R, IFNGR1, IL12RB2, IL15RA, IL17RA, IL17RE, IL18R1, IL18RAP, IL1R1, IL21R, IL4R, IL6R, IL6ST, KIT, TNFRSF25, TNFRSF4, TNFRSF9
Column: mmc6.xlsx-Human-Human_2

Genes (109): ADAM10, ADAM17, ADAM8, ALCAM, ATP1B3, BMPR1A, BTLA, BTN3A1, CCR1, CCR2, CCR4, CCR6, CCR7, CD101, CD160, CD226, CD244, CD247, CD248, CD274, CD28, CD300A, CD37, CD3G, CD44, CD46, CD47, CD48, CD52, CD58, CD59, CD68, CD69, CD72, CD74, CD79A, CD79B, CD82, CD83, CD84, CD8B, CLEC7A, CR1, CRTAM, CSF1R, CTLA4, CXCR1, CXCR4, DPP4, F11R, FASLG, FCGR3A, GYPC, ICAM2, ICAM3, ICAM4, ICOS, IFITM1, IGF1R, IGF2R, IGSF8, IL10RA, IL10RB, IL1R1, IL21R, IL2RA, IL4R, IL7R, ITGA1, ITGA4, ITGA6, ITGAL, ITGAM, ITGAV, ITGB2, ITGB4, KLRC1, KLRC2, LAMP3, LY75, LY9, NCAM1, NCR3, NT5E, PDCD1, PECAM1, PI16, PRNP, PROCR, S1PR1, SELPLG, SEMA7A, SIGLEC7, SIRPG, SLAMF1, SLAMF7, SLAMF8, SLC44A1, SLC7A5, TFRC, TLR1, TLR2, TNFRSF12A, TNFRSF13C, TNFRSF18, TNFRSF1B, TNFRSF4, TNFRSF9, TNFSF14
Column: mmc7.xlsx-Human-Human
Caption: is shown in Table S5, and that of recognized “CD markers” is shown in **Table S6**  Table S6. Differentially Expressed Surface Markers (Cluster of Differentiation Molecules), Related to Table 1Genes shown are censored at FDR p ≤ 0.05 and log(2) fold change of ± 1 and ordered by log fold change. CPM, Counts per million; FDR, false discovery rate; LR, likelihood ratio

Genes (89): ABCB1, ABCG2, ACE, ALCAM, B3GAT1, BMPR1A, CCR1, CCR2, CCR5, CCR6, CCR7, CD151, CD248, CD38, CD3G, CD4, CD40LG, CD58, CD69, CD70, CD79A, CD8B, CD9, CR1, CSF1R, CTLA4, CXCR1, CXCR2, CXCR6, DDR1, DPP4, ENG, ENTPD1, ERBB2, FCGR3A, FCRL3, FGFR1, GP5, HAVCR1, ICAM1, IFNGR1, IGF1R, IL15RA, IL17RA, IL18R1, IL18RAP, IL1R1, IL21R, IL4R, IL6R, IL6ST, ITGAM, ITGAX, ITGB1, ITGB4, KIR2DL1, KIR2DL3, KIR2DS4, KIR3DL1, KIR3DL2, KIT, KLRB1, KLRC2, KLRK1, LILRB1, LILRB3, MCAM, NCR1, NCR3, NT5E, PDCD1, PDGFRB, PECAM1, PLAUR, PLXNC1, PRNP, PROCR, PVR, SELL, SLAMF1, SLC7A5, TLR2, TNFRSF10D, TNFRSF12A, TNFRSF18, TNFRSF4, TNFRSF9, TNFSF13B, TNFSF14
Column: mmc7.xlsx-Human-Human_1

Genes (856): A2M, ABCB1, ABCD2, ABHD15, ABHD17B, ABHD2, ACE, ACOT11, ACSS2, ACTN1, ACVR1, ADAM12, ADAM19, ADAT1, ADGRE1, ADGRG1, ADORA2B, ADPRM, ADRB2, ADTRP, AEBP1, AFAP1L1, AFDN, AGAP1, AGMAT, AGO4, AGPAT4, AIF1, AK5, AKTIP, ALCAM, ALDH5A1, ALOX5AP, ALPK1, ALS2CL, AMIGO2, AMN, AMN1, ANK1, ANKRD26, ANKRD55, ANXA1, ANXA5, ANXA9, AOAH, APBA2, APBB1, AQP3, ARHGAP10, ARHGAP9, ARHGEF11, ARHGEF28, ARHGEF39, ARID5B, ARK2C, ARL14EP, ARL4A, ARMCX2, ARMH1, ARSJ, ASCL2, ASIC1, ATG9B, ATM, ATOH8, ATP10A, ATP8A2, ATXN7, ATXN7L1, AVIL, AXIN2, B3GALT2, B3GLCT, B3GNT2, B3GNT8, BACH1, BACH2, BAG3, BBC3, BCAS1, BCAT1, BCL2L11, BCL7A, BEND5, BEX3, BFSP1, BHLHE40, BLK, BMAL1, BNC2, BNIP3L, BTBD18, BTBD3, C14orf132, C1orf162, C2CD4A, C2CD4D, C3AR1, CA2, CA6, CACHD1, CACNA1I, CACNA2D4, CAMTA1, CAP2, CAPN12, CAPN5, CARD6, CARD9, CARMIL1, CASP1, CASP10, CATSPERB, CBR3, CBX2, CCDC107, CCDC141, CCL20, CCL3, CCR1, CCR2, CCR5, CCR6, CCR7, CD151, CD248, CD38, CD4, CD58, CD69, CD70, CD79A, CD8B, CDC42EP2, CDC42EP3, CDCA7L, CDK2AP1, CDKN3, CEBPD, CELA1, CELSR1, CEMIP2, CENPF, CENPP, CEP112, CEP68, CEP78, CERK, CERS6, CFH, CFP, CHI3L2, CHMP7, CHST2, CIITA, CKLF, CLDND1, CLEC11A, CLIC4, CLIC5, CLIP3, CLN5, CMKLR1, CMTM7, CNKSR1, COL18A1, COL5A1, COL5A3, COLQ, COTL1, CPM, CPNE2, CPNE7, CR1, CRAT, CREB3L2, CRTC3, CSF1, CSF1R, CSGALNACT1, CSRNP1, CTBP2, CTIF, CTLA4, CTSA, CTSH, CTSL, CX3CR1, CXCR1, CXCR2, CXCR6, CXXC5, CYB561, CYB5A, CYFIP1, CYP27B1, CYP2E1, CYP4F22, CYRIA, CYSLTR1, CYTH3, DAB1, DAB2IP, DACT1, DAGLB, DBF4B, DBN1, DBNDD1, DCBLD2, DCHS1, DENND5A, DGKA, DHCR24, DIP2B, DKK2, DKK3, DLEU7, DNAH6, DNAJB9, DNMT3A, DNMT3B, DOLPP1, DPEP2, DPF3, DPP4, DSC1, DSE, DUSP1, DUSP16, DUSP2, DUSP5, EAF1, ECRG4, EDA, EDAR, EDEM2, ELK3, ELOVL4, ENG, ENPP1, EPDR1, EPHA1, EPHX2, EPPK1, ERN1, ESPN, ESRP1, EVA1C, EVI5, EYS, F12, F5, FADS3, FAM117B, FAM174B, FAM43A, FANCI, FBLN2, FBLN7, FBXO32, FBXO40, FCER1G, FCGBP, FCGR3A, FCRL3, FCRL6, FERMT2, FEZ1, FGFR1, FGR, FHIT, FHL2, FHL3, FKBP11, FKBP7, FLT1, FLT4, FMNL2, FOS, FOSB, FOSL2, FOXO1, FOXP1, FRMD4B, FSD1, FSIP1, FURIN, FYB1, FYCO1, GADD45A, GADD45G, GAL3ST4, GALC, GALM, GALNT6, GATM, GBP5, GCAT, GCHFR, GCNT1, GCNT2, GCOM1, GCSAM, GDF10, GFOD1, GFPT2, GGT7, GINS2, GIPC3, GLA, GLIS3, GLRX, GMPPB, GNA11, GNA15, GNAL, GOLGA7B, GOLM1, GPA33, GPAT3, GPC2, GPR141, GPR153, GPR160, GPR171, GPR174, GPR35, GPR65, GPRIN3, GRAP, GRK5, GSR, GSTM3, GYG1, GZMA, GZMB, GZMH, GZMK, HAPLN3, HAVCR1, HBA2, HBB, HIVEP1, HLA-DOA, HLA-DPB1, HLA-DQA1, HLA-DRA, HLA-DRB1, HMGB3, HMOX1, HNRNPLL, HOOK1, HOXA10, HPCAL4, HPGD, HRH2, HS6ST1, HSPB1, HYAL2, ICAM1, ID2, ID3, IER5, IFNGR1, IFNGR2, IGF1R, IGFBP4, IGSF22, IKBKE, IL12RB2, IL15RA, IL17RA, IL17RE, IL18R1, IL18RAP, IL1R1, IL23R, IL4I1, IL4R, IL6R, IL6ST, INF2, IQSEC3, IRAK2, IRF4, IRF5, ISM1, ITGA10, ITGAM, ITGAX, ITGB1, ITK, ITPKA, ITPKB, JAML, KANK1, KBTBD11, KBTBD8, KCNH2, KCNH3, KCNH4, KCNT1, KDM8, KDSR, KIAA1217, KIAA1671, KIAA1958, KIF19, KIF5C, KIR2DL1, KIR2DL3, KIR2DS4, KIR3DL1, KIR3DL2, KIT, KLF7, KLF8, KLHL13, KLHL3, KLHL34, KLKB1, KLRB1, KLRC2, KLRC3, KLRC4, KLRG1, KMT5A, KRAS, KRT2, KRT23, KRT72, KRT73, KRTAP16-1, LAMA2, LARS2, LAT2, LATS2, LCLAT1, LDHB, LDLRAP1, LEF1, LGALS1, LGALS3, LGR6, LILRB1, LIMS2, LINGO4, LMO7, LONRF1, LONRF3, LPAR6, LPCAT4, LRIG1, LRP6, LRRC8B, LRRN1, LRRN3, LSS, LST1, LTC4S, LTK, LY96, LYAR, LYSMD2, LZTS3, MACF1, MAF, MAFF, MAGEF1, MAL, MAML2, MAN1A1, MAN1C1, MAN2A1, MANF, MAP3K5, MARCKSL1, MATN2, MBOAT1, MCAM, MCMDC2, MCUB, ME1, ME3, MED12L, MEST, MFAP3L, MICAL2, MINDY1, MKNK1, MLC1, MLF1, MLLT3, MLXIP, MMP28, MMRN1, MOB3C, MOCS1, MPP1, MPPED2, MPZL3, MSL3, MTSS1, MTUS1, MVB12B, MYB, MYBL1, MYO15B, MYO1D, MYOM2, MYRF, N4BP3, NCKAP5L, NCR1, NCR3, NCR3LG1, NCS1, NDST1, NELL2, NEO1, NET1, NETO2, NF1, NFE2L3, NFKBIA, NHSL2, NIPAL3, NKD1, NMU, NOG, NOTCH1, NPAT, NPDC1, NR1D1, NR1D2, NR4A1, NR4A2, NR4A3, NRCAM, NREP, NRIP1, NSG1, NTN4, NUAK1, NUAK2, ODF2L, OSBPL1A, OSBPL5, OSM, OSTC, OXNAD1, P2RY14, P3H3, PADI4, PAK1, PAK3, PALLD, PAQR8, PARP8, PARVA, PASK, PATL2, PCED1B, PCSK5, PDCD1, PDE8A, PDGFB, PDGFD, PDGFRB, PDK1, PDLIM1, PEAK3, PECAM1, PER1, PER3, PERP, PFKFB3, PGAP1, PHACTR2, PHGDH, PHLDA1, PHLDA3, PHTF1, PIEZO1, PIK3C3, PITPNM2, PKDCC, PKIA, PKIG, PLAG1, PLAUR, PLCB1, PLD1, PLEKHA5, PLEKHA7, PLEKHG4, PLET1, PLK3, PLLP, PLOD1, PLPP2, PLSCR1, PLXDC2, PLXNA4, PLXNC1, PLXND1, PMAIP1, PMEPA1, PMVK, PNKP, PNP, PNPLA7, PPM1L, PPP1R14B, PPP1R15A, PPP1R26, PRAG1, PRDM1, PRDM13, PRKAR1B, PRKCA, PRNP, PROCR, PROK2, PRR5, PRR5L, PRSS22, PRSS23, PRSS35, PSMG3, PTGER2, PTGIR, PTK2, PTK7, PTP4A3, PTPN13, PTPRK, PTPRM, PTPRN2, PTS, PVR, PXDC1, QTMAN, RAB11FIP1, RAB18, RAB34, RAB3GAP1, RAB43, RAI2, RARG, RASAL1, RASGRP2, RAVER2, RBM24, RCAN2, RDX, REG4, RFTN1, RGS10, RGS18, RGS2, RHEBL1, RHOU, RIC3, RIMOC1, RIN3, RMI2, RMND5B, RND1, RNF175, ROR2, RORA, RORC, RPL22L1, RPTOR, RUNX2, S100A4, SALL2, SCART1, SCD, SCGB3A1, SCML1, SCN1B, SCN4A, SCRN1, SDC4, SDK2, SEC11C, SELENOS, SELL, SEPTIN5, SERINC5, SERPINE2, SESN3, SESTD1, SETBP1, SETD7, SFI1, SFRP5, SGK3, SH3TC1, SIK1, SIPA1L2, SLAMF1, SLC12A6, SLC16A10, SLC22A17, SLC22A23, SLC35F2, SLC38A5, SLC40A1, SLC43A2, SLC44A3, SLC4A10, SLC4A11, SLC4A8, SLC7A5, SLC8B1, SMAD3, SMOX, SMTN, SNN, SNPH, SNTA1, SOX4, SPATA6, SPATA6L, SPATS2L, SPIDR, SPINT2, SPON1, SPON2, SPRY1, SPRYD7, SPTSSB, SRGAP3, SSBP2, SSTR3, ST6GAL1, ST8SIA6, STBD1, STK33, STMN3, STOM, STOX1, STX11, STYK1, SUGCT, SULF2, SULT1B1, SUSD3, SYK, SYN1, SYTL2, TACC3, TANC1, TANC2, TAS2R5, TASL, TBC1D31, TBC1D4, TBXA2R, TC2N, TCEA3, TCEAL9, TCF7, TECPR1, TENT5C, TESPA1, TGFA, THEM5, TIGIT, TIMD4, TIPARP, TJP2, TLCD3A, TLDC2, TLE1, TM4SF19, TMEM164, TMEM171, TMEM204, TMEM220, TMEM272, TMEM273, TMEM64, TMIGD2, TNFAIP3, TNFRSF10D, TNFRSF12A, TNFRSF18, TNFRSF25, TNFRSF9, TNFSF13B, TNFSF14, TOB1, TOP1MT, TOX, TP53I13, TPBG, TPD52, TRABD2A, TRIM47, TRIO, TRIQK, TSHZ2, TSPAN15, TSPAN33, TSPYL5, TTC38, TTC39C, TTN, TUBB2A, TXNDC5, TYRO3, UBE2E2, UBQLN4, UBXN10, UBXN7, UHRF1, UNC93B1, USP13, VANGL1, VEGFA, VIPR1, VIT, VNN2, VSIG10, VSTM2B, VWA5A, WDR86, WHRN, WNT1, WNT11, XCL2, YBX3, YPEL2, YWHAH, ZBTB16, ZBTB47, ZC3H12A, ZC3H12D, ZDHHC14, ZEB2, ZFP36, ZNF135, ZNF365, ZNF415, ZNF491, ZNF563, ZNF609, ZNF658, ZNF662, ZNF776, ZSWIM1, ZWINT
Column: mmc4.xlsx-Table_S3_All_DEG-Human_1
Caption: log(2) fold change of ±1. (Numbers and full lists of DEGs are shown in **Table S3**)  Table S3. Comprehensive List of Differentially Expressed Genes, Related to Table 1Genes shown are censored at FDR p ≤ 0.05 and log(2) fold change of ± 1, and ordered by log fold change. CPM, Counts per million; FDR, false discovery rate; LR, likelihood ratio

Genes (9): ACKR3, CCR1, CCR2, CCR4, CCR6, CCR7, CCRL2, CXCR1, CXCR4
Column: mmc9.xlsx-Human-Human
Caption: and of a common array of chemokine receptors CCR6, CXCR6, CCR1, CCR2, and CCR5 (**Table S8**)  Table S8. Differentially Expressed Chemokine Receptors, Related to Table 1Genes shown are censored at FDR p ≤ 0.05 and log(2) fold change of ± 1 and ordered by log fold change. Genes highlighted in bold are also significant in the equivalent analysis for murine MAIT cells. CPM, Counts per million; FDR, false discovery rate; LR, likelihood ratio

Genes (9): CCR1, CCR2, CCR5, CCR6, CCR7, CX3CR1, CXCR1, CXCR2, CXCR6
Column: mmc9.xlsx-Human-Human_1

Genes (10): CCL20, CCL28, CCL3, CCL3L1, CCL4, CCL4L1, CCL4L2, CXCL16, XCL1, XCL2
Column: mmc8.xlsx-Human-Human
Caption: of chemokines, including XCL1, CCL3 (MIP1α), CCL4 (MIP1β), and CXCL16, common to both species (**Table S7**)  Table S7. Differentially Expressed Chemokines, Related to Table 1Genes shown are censored at FDR p ≤ 0.05 and log(2) fold change of ± 1 and ordered by log fold change. Genes highlighted in bold are also significant in the equivalent analysis for murine MAIT cells. CPM, Counts per million; FDR, false discovery rate; LR, likelihood ratio

Paper: PMC6859474
